Paper: PMC4923849 (part 2 of 2)
Source: Rummagene, which extracts columns of genes from supplementary tables. Genes are given as human symbols even where the study used another organism, and not in the table's order.

Column: srep28616-s2.xls-DMRs_mothers_coverage-Symbols_within_range
Caption: Supplementary Information
Genes (742): IQGAP2 DOCK5 SERPINB5 CIAO1 KCNJ5 SLC6A1 SGMS1 SH3PXD2B SNX29 COG4 MUC19 ARGFX COPS4 LRIT3 PARD3 CEP70 NIBAN1 ZSWIM5 LMNA NLRP12 SPTB ZER1 MDGA1 CDH4 PPP1R1C TBC1D32 FAM110B METTL24 CSTA ATP2C1 WWTR1 KCTD5 ADAM32 GABRP CACNA1A SLIT3 SP140L ZFHX3 SH3TC2 TAFA5 PARP4 GNE DSE ABCB5 FOXP1 RUFY2 ARHGEF10 ALOX5AP PALLD GRHL2 BRINP1 ACER3 FGF6 OSMR RIN3 GRB2 HEG1 ABCA8 TBC1D1 CP VKORC1L1 ADAMTSL1 CATSPERB MSH3 TTBK2 MBD5 ABI3BP ARHGEF7 ZNF570 PECR WDR97 RHOJ DNAH14 ANKRD44 FER ARMC8 MARK1 MGA CCDC3 NDUFA10 TJP3 SHE IL2RA CMC1 RGS17 CHST11 TACC3 VAV2 KIAA0930 RNF167 SYNPR RAP1GAP VIPR2 ACOT13 ERV3-1 STAM PRKN NFAM1 MCTP1 RALGPS1 ZBTB1 CA10 LBP PDZRN4 FANCC AP2A2 LARP4B IL21R CAMK4 RPRD2 PNPLA7 DLG1 OR8G1 FLI1 NEK1 ADAP1 TACC2 SNTG2 FBLN1 SCUBE1 ETV6 DOCK8 PHF2 KCNK17 SNX24 LACC1 DGKH DLEU7 DESI2 TMEM169 ERBB4 MYO9B ZMAT3 RBFOX1 SLC38A8 GLG1 RBM26 DLGAP2 PROM1 TLK2 C6orf118 NFIB ZFAT ISX SPACA7 ANTXR1 SLC2A14 PPP1R36 DNAAF1 LIMS1 NAA15 DCC RFX6 CACNA2D3 GLUD1 APBB2 RASGRF2 CELSR1 DNAH12 CACNA1D RAD51B PPP3R1 CAMTA1 PDE3A SERGEF FTSJ3 INSR HSPA12B LCLAT1 SP6 GRHPR ATP10B LPP PISD ZNF106 SGIP1 NUP210 NSF PPP1R16B FRMD4A SCTR OSBPL1A BTBD17 DRD2 CNTNAP2 GMDS CAV2 RBM6 CALN1 PDIA6 ZNF10 NUP210L PCDH9 ALK IL36R LMBRD1 ZNF385D AAK1 LYZL4 NOP53 ADAMTS9 SNRPN CHID1 TXK RIN1 PXDN HECW1 LIN54 IGSF11 KCNMB3 NPLOC4 KCNQ5 ITGAE NTM DRC11L ADAM12 EPB41L2 EGLN3 CCDC122 PID1 DNM3 CTBP2 STMN3 ADAMTS12 BPIFB2 ATP9A MYO16 TBXAS1 PAK1 VWF DYSF KCNJ6 NFATC1 JAZF1 MED27 ZNF814 OPCML ADAMTS14 TPD52 ARHGAP35 FLNB RHNO1 BBX DNAH17 FAM13A KLHL2 EXD3 ZDHHC23 DZIP3 DSCAM RSPO2 CLMB BACH2 SHISA9 NID2 LHX6 KIAA1549 DPYSL3 COL24A1 TDRD10 TSPAN5 RPH3AL DAB1 DOK5 TNKS ELMO1 TAFA2 NIBAN2 PPA2 UTRN RYR2 LEPR ATP11A EFNA3 FAM171A1 PGGHG BTBD10 CFAP77 MLC1 SLC9C1 ARHGEF38 CUL3 SPHKAP ANO2 ITK ZNF426 PDE2A CTNNA3 DDX42 PXK CPVL SAAL1 RORA IGF1R MROH1 COL5A1 SCFD2 AMPH ENTPD3 NFU1 MATN1 LRP1B TMEM87A MRPS18A MTUS2 SFMBT2 MC2R HDAC9 LDLRAP1 SCN10A MALRD1 MAGI1 PSTPIP1 SDK1 ARHGEF19 C2orf76 EEPD1 RBMS1 OSBP2 JPH3 EDN1 GCM1 TMIGD1 GRID1 CRIM1 TMEM266 COL2A1 ERG NPAS3 SLC60A1 NXN CACNB1 GNS FIG4 RAD18 KATNIP BRD7 FGF12 RXRA ZFPM2 ADD1 AP1M2 EDEM3 OTOA RRP7A WDFY4 ZMIZ1 CCDC181 SPHK2 DYNC2H1 ITGAL SMN1 HTR2A TYW1B PAK4 HTT BMP8A NCAM2 PRKAG2 ENTREP2 PDS5B SPEF2 ZNF717 TXNL4A FOXN3 BCAS3 HIBADH PEAK1 BMPR1B CAPN9 ASB5 INAVA AOPEP NRXN1 DRAM1 ANTXRL SCN4A COL3A1 RNF149 CHN2 TLK1 RSPH6A C1GALT1 HS1BP3 SLX4IP CHLSN HPSE ADGRD1 PKD1L3 FBP2 GOSR1 TIMP2 FRMD3 AKAP12 RPS6KB1 ABI3 OTUD7A AKAP13 WDR27 FIP1L1 LDLRAD4 HDAC7 MAML2 FAM184B RREB1 GSTO2 RAP1GAP2 RAB6B VAV3 INTS3 TUFT1 SCN3A ELL FAM178B FSIP1 PTPRD CIMIP4 TMPRSS15 SCN1A KIAA1217 SMYD3 PRUNE2 PHACTR1 FAR2 OTUB2 CNTNAP3 DGKQ NLRP13 ACACB DGKB TGFB2 SLCO1B3 KLHDC7A BAIAP2L1 CPPED1 SAMD8 SOS2 BDP1 CFAP97 TNFSF9 UHRF1 SNX25 MICAL1 GRIN2A GPBP1L1 CYTH1 MAN1A1 SLC25A4 SCARA5 MED16 MCTP2 RYR3 VTA1 CLTC NMNAT3 CALCR TMEM132B RPTOR CDH13 CTNND2 STARD13 SLC35F2 CDK18 SLC44A5 YBX1 KCNMA1 AXDND1 LPIN2 ELN RABL3 RAB3C RBMS3 SLC9A9 QTGAL PIK3CB CABIN1 PRPSAP2 PHACTR3 PLCG2 SORBS2 FBXL7 WRN SKAP1 STAP2 CC2D1A ZNF274 PER2 THADA SEMA3C POM121C EFNA5 CNTN5 CHD5 TOX NUBPL GIMAP2 MYO3B COX19 PPFIA3 SUCLG2 MAP3K13 CDCP2 CDH17 FBP1 SGCG GALNT9 BICC1 CCDC30 CDC37L1 COL13A1 MOGAT1 HNF1A ARMH4 NRXN3 PACSIN1 GRB10 SCN5A TMPRSS3 PCSK9 KALRN CCSAP RANBP17 ZAN DPF3 ZC3H3 MB21D2 ST7 SFXN5 CSMD2 VPS13C CCBE1 CLSTN2 ABL1 EDARADD FMNL1 AGBL1 CD247 AGAP1 FOCAD HERC1 SREBF2 TPO XXYLT1 PACRG BTC SFI1 MAPK9 NLN STK32B IL12RB1 MCF2L COLGALT2 GDF15 IRAG2 RAD54L PDGFC FHIT ITGA11 LUZP1 USP32 TIAM2 ASB17 FMOD SLC24A2 APOBEC3H CELF4 FLYWCH1 FMN1 MINAR1 MYO3A TBC1D22A CDKL1 NT5DC3 YPEL2 ARHGAP5 LIPH VPS39 ANKS1B IGSF5 FYCO1 SLC25A13 RBM17 EPHB2 DSCAML1 DEPTOR KMO PITPNC1 HOMER1 ZDHHC19 SPRED2 CNTN4 ILF3 CPS1 ENTPD2 COL16A1 EIF3H ABTB3 CNTNAP4 ACSS1 ERC2 MARK3 GCH1 FBN1 AJAP1 CLVS2 GPC6 MRPL13 MAN2A1 AGA MYH14 DENND2A BCAS1 TMTC2 TENM4 RTN4RL1 SH2D4B PKN1 CRACR2A PCGF3 DOK7 TEC E2F1 USP36 GRM7 PTPRN2 NEK11 MACROD2 LRP6 STAB2 EBF1 HAS3 NACC1 CDCA4 APBB1IP RPS6KA5 MSH4 SLC4A5 FUT8 CYP19A1 MRC2 ARSG ELOC NUMB PCDH7 STAG1 RASA3 ATP8A2 IRF3 TANGO6 PDE4D PLEC ERICH1 NID1 IL1R1 MYH15 MFHAS1 TERB2 CDH9 SHISA7 SPMIP2 EMID1 POLE RABGAP1L ANTXR2 CCSER1 ANKRD16 RBFOX3 PALM2AKAP2 TCF3 COL26A1 SORBS1 TMEM132D CACNB2 BTBD2 SNAP23 SCCPDH KAZN LARS2 HYDIN ADARB2 FYN PSCA NUP35 TTYH3 PLTP GABPB1 OTOF PFKFB3 EXOC2 LRMDA MTBP ALDH16A1 SLC38A3 EHHADH CHP1 FAM120A MTCL1 FBXO6 AKR1A1 PTGR3 CDCA7L SLC22A15 HAO1 RNF150 SYN3 SH3RF3 NLRP7 BMERB1 ANKRD36 WDR49 GBP3 HS3ST4 FBXL17 OSGIN1 ZBTB4 LLGL2 GFPT1 SUSD5 MAD2L1 NWD1 ZNF30 FBRSL1 OAS1 BRIP1 CDK5R1 GNA11 BRSK1 EGFLAM SAMD10 PFKP ANK2 ROR1 OR13D1 WWOX MYRFL GRXCR1 GTF2E1 FAM193A ZNF626 PATJ STX8 LRWD1

Column: srep28616-s2.xls-DMRs_mothers_coverage-target_gene
Caption: Supplementary Information
Genes (1248): SPAG17 CA8 IGFBP1 RBMS1 ARL5B GAS7 DNAH5 LMBRD1 TMEM132B KLF5 H3-5 TBC1D32 EGR2 LITAF FRMD3 USE1 MTCL2 MVB12B TBL1XR1 UBE2U CMC1 ABCG2 SERBP1 FCRL5 MMP1 ITK MTCL1 JARID2 FGF7 TMEM18 CTIF TTBK2 HEG1 FRMPD2 SLC2A4 SLC30A5 DPF3 ZNF217 PROX1 RAPGEF2 ONECUT1 PDS5B RASEF SLC9A9 SLC24A2 SALL3 CDH20 BRIP1 NID1 SPATA4 CDK13 EHHADH CCDC181 INTU TMEM169 IRX6 NFATC2 DYNC1LI1 MC4R ARHGEF10 MCTP2 SCG2 ITGAL P2RY1 SCFD2 NUMB NKAIN3 KCNQ5 SBK1 SPHKAP TRPV3 LRRC38 N4BP2L2 OAT PCSK1 PLCG2 C9orf72 WDR27 RANBP2 NUPR2 GALNT10 CLNK GTF3A MEAK7 CALHM6 COLGALT2 NRXN3 SLC33A1 TYW1B CTNNB1 WFDC8 RNF150 GRIA1 PRNP IRX5 TSPAN4 PARD3 CCDC110 PROP1 MAST4 GOSR1 GPR12 KCNA6 FAM181B FLYWCH1 FAM171A1 PLAAT1 ADTRP SLC35F2 CACNA1C SELL ATP11A RRP7A HAAO PTPRS TCERG1L CD82 C2CD4A IGFBP3 PARP11 DYRK1A RGMA YBX1 ADRA1B EPB41L2 SH3BGRL2 RBM26 CALB2 XKR4 URI1 PALM2AKAP2 LRRC10 PCDH18 KIAA1549 CFAP97 SHH NAA35 STK32B STARD13 COL12A1 BAIAP2L1 ADAMTS20 LMO4 FAM43A ATP2B2 ASB10 SPRY2 PRDM1 ZNF835 C4orf36 ARHGEF11 SNX13 KCNF1 CCDC42 COG2 BPIFB2 EYA1 MC2R MAB21L3 PODNL1 NT5DC1 CHAC2 PRP4K MMP12 CCDC8 CDC27 SLC16A7 TGFBR2 EPC2 ENC1 SH3TC2 CDS2 MAN2B1 FAM13A FAXC FHIT ELMO1 GPRIN3 PARP4 PEF1 SP140L OR7C1 TMC5 OPTN EZH2 RCL1 SP8 RNF6 ITGB6 CRACR2A NFIB SLX4IP NEDD4 ID4 MYO18A DLGAP2 MYH14 BCHE IRAG2 DGKB CTSB SLC28A3 LACTB GNE NECAP1 EIF1B PRDM13 SCARA5 ATOSA TBX3 DACT1 CPD RAB11FIP2 NUAK1 OTOA CGNL1 EDARADD BRINP2 ETV6 YPEL2 TAFA4 B3GNT6 TTC21B NFATC1 ZBTB40 NDST3 PDGFC SPEF2 CAV2 MAPK9 RAB2A TMEM233 LRIG3 BLMH PTPRD TNIK ALOX5AP NANOG NAALADL2 LIPH GATA3 SMYD2 TMEM37 DPYSL3 UNC93A NKG7 LZTS1 SLIT1 RABL3 SLC38A8 CLVS2 PCCB DUSP6 GLUD1 BBX STIM2 MB21D2 PASD1 CGA CDH11 CTBP2 DYNC2I1 SLC2A10 TAFA5 NPAS3 NAPG PDE5A SLN FANK1 GBE1 GATB THBS1 PARP8 LPP ASB17 IL1R1 PCDH10 PALLD FEM1B BMERB1 EPHA6 GIMAP6 MBNL1 SORCS1 RFX8 MMP3 ERBIN GOLGA7B NLRP7 UBE2D1 UTRN TNFRSF1A PELI2 USP46 RASSF10 PAK4 LDLRAP1 CCR3 GRM7 ZNF30 BCAT1 SPMIP3 SPHK2 BTBD17 PF4 CD320 ARHGAP5 GIMAP1 SPINK2 RGS9 EEA1 LRRC70 PROM1 LACC1 TIAM2 DESI2 OR4E2 SNAP23 MMP20 ST8SIA4 NT5DC3 C1QTNF9 ALK TARS1 H4C16 IVD PPA2 PAPOLG GALNT17 AFF3 ARHGEF26 RAB38 HOMER1 NUP54 CD47 MSH4 ROR1 CUL3 HTR2A OTOS FYCO1 KCNG1 DCAF4L2 KLHL8 VDAC2 MEDAG PLEC ID2 CNBD1 OXA1L HLA-DRA DYNC2H1 IGSF11 LRRCC1 IL21R FGF9 GBP3 CALN1 RAD51B TECPR1 TSPAN5 TTC7B CDYL TEX44 NDUFA10 IRF4 TDRD10 PFKFB3 ARRDC4 ZNF626 EXPH5 B3GALT1 ICOS LAP3 WDFY4 BTF3 PDCL3 CUL1 NRXN1 COL14A1 CNOT6 GTF2E1 NCOA2 ZP4 TLCD5 SNTB1 OR8G5 SH3PXD2B ANXA3 MED28 NIBAN2 STXBP5 GNB4 ZNF117 LGALS8 EEF2KMT LRRTM3 SFMBT2 SLF1 CGGBP1 LEPROT CCDC167 CLTCL1 B3GALT2 PDZRN4 TNFSF18 HDC STOX2 AJAP1 FLI1 ZNF639 SEPTIN3 APP EBF1 PWP1 ITPRID1 DNM3 VTA1 TPO CNTN4 ARL4C RALBP1 WNT3 GLIS3 MFHAS1 MUSK NBR1 MYO3A FAM184A KCNJ2 TSPAN8 METTL24 LLGL2 SLC5A10 PITPNC1 CNR1 SETD4 EIPR1 IGSF5 TLX3 PTCHD4 SFTPA1 AXDND1 TLE1 FBXL7 OR10G3 ANKRD30BL CNTN1 PMEPA1 HS3ST5 LNPK ALCAM GDI2 CABP5 PCDH7 SCN1A MKI67 FNDC3A IST1 TMEM87A BRD3OS DUSP10 SH2D4B RAD18 GNG2 CYP26B1 CACNB2 DCBLD2 L1TD1 RXYLT1 HAUS6 MOGAT1 SREBF2 MAPK6 SCUBE3 RPS27 EFNA5 COL24A1 ASAH2 FAM120A RRAGC NDUFC1 MPST SCCPDH MYO9B IYD CAPN9 MYH15 FLNB CHD5 FAM135B TMTC2 MTBP PPP2R5E TMEM65 BTNL2 BRD1 APBB2 MYL10 PPP2R5A LHFPL3 SYT10 FER B3GALNT2 MS4A2 TRAM1L1 ZNF253 MAN2A1 QTGAL PIK3CB SPMAP2 CCDC66 GFRA1 ERGIC2 TIMM21 ZBTB7C GIMAP2 SNRPN RAD23B SMAD2 HAO1 OSTN TRHR COPS9 LSAMP RAP2B SIX3 SLC6A4 FHDC1 DTWD1 SP4 CELSR1 PPP1R3G ERG SHE TLK2 COL6A1 NCOA4 RNF38 FGF12 PRICKLE1 TBXAS1 MBL2 CDKN2B KCNMA1 COPS7B CALCR TUBB6 ORAI2 CXCR6 CYP19A1 FAM53A PRMT8 MAPKBP1 FGL1 FAM8A1 CAMKK1 GSDME GSG1L OR13D1 STAM AP2A2 ERC2 PEX26 CDH18 DCLK2 ZNF766 UBE2E3 ZMAT4 PSAT1 PITX2 HS3ST1 FMOD TOX PKN1 MAT2B CES5A CPPED1 CD70 NTF3 USP36 AGPAT5 HTR1B CRIM1 BTC CTCFL BCL2L14 DPY19L2 PARP1 NDST4 ETAA1 ARGFX ANKS1B LDB2 NOD2 ZNF121 MTRF1L RAPGEF5 KCNJ5 CAPN3 PSME4 C1GALT1 TBX2 HTR1A CNTN5 MTUS2 SPMIP2 OTUB2 SLC66A2 USP32 ACER3 MTHFD2 CPE ASB14 ZFAND2A OSMR HNF1A DAW1 ANKRD50 GRXCR1 ALDH16A1 TMEM158 TIMP3 RCAN3 MEX3B CPO REG3G NUP210 CNOT11 PDHA2 GBX2 ERCC4 EEPD1 COL2A1 FRRS1 MAP3K13 TFG ATP23 MARK1 AKAP12 CAVIN4 PTPRZ1 UBXN2B DAOA SLC44A5 CLDN24 NXN RBMS3 KCNC3 LPAR1 SOX11 EYA2 ATP2C1 TMEM132C HS3ST4 CDC42EP3 FSHR CEP164 COMMD5 LINGO1 VPS13C ARHGAP35 NIBAN1 RIN3 TAFA2 XAF1 THEM4 PDHB ZNF10 CHN2 UACA NLK P2RX2 SFI1 FAHD2B NCLN SAXO5 GPR155 MACROD2 MCCC2 CTNND2 HAS1 DOK5 NCAM2 PEBP4 ZNHIT6 CHRM5 SMYD3 GNAI2 ZNF665 IRS2 PRPF18 ADGRG6 THBS2 PRR20E RHBDD3 PGPEP1L PID1 DKK2 CHAF1B ZNF92 MYL12A IZUMO3 DAPL1 RABGAP1L WWOX POU1F1 NUBPL MAD2L1 TEX29 IQSEC1 PDK1 FAM76B LRRC18 GREM1 A2ML1 LBP GRIN2B PHF2 SERPINI2 MATK AADACL3 PIK3CA ZNF281 PDLIM1 OGDHL FAM107A TJP3 GTF2F1 RETNLB CDRT15L2 TNFSF14 ZNF385D AQP9 TMIGD1 NTRK2 TLR4 WLS ZNF804A RTN4R IFT74 CP UNC5CL C12orf75 AUTS2 HECW1 MGAT1 FOXC1 TRAT1 CALCOCO2 FOXN3 ADGRL1 DYNLT5 KRTAP16-1 GUSB ADGRB3 NCK2 RUFY2 CDH5 MYOM2 LRMDA CEACAM21 RBFOX3 MGAT5 OSGIN1 MZT1 HERC3 HBM PKD2L2 FBXO27 GBP2 PABPC4 ADAMTS14 C9orf57 PKN2 ABL1 KARS1 RAB3C POM121L12 MRGPRX4 PHLDB2 ATP8A2 C1orf21 TPRG1 ARID5A MINAR1 NEK6 PLA2G4F LYZL2 APBB1IP PDE8A SCN3A CALM3 NSMCE3 SPTB ZNF274 TTYH3 RREB1 IL12RB1 ALDH3A1 BCL2L11 PURG MYO10 FSCB COL6A2 OR4L1 KREMEN2 CEP70 PLXNA2 RSPO2 RBAK-RBAKDN NLRP13 CLRN3 RBFOX1 NTM GOLGA8A TGIF1 VCAN LBR ABCA8 ACACB DEFB136 ATP10B CLSTN2 ZNF710 BMPR1B PRCD RPS6KC1 ZBTB18 JPH3 RFX6 SLCO1B3 PNMA2 ZNF106 MAF NEK7 MN1 TNP1 HHLA2 DOK7 IRF8 VRK2 LFNG ZNF426 GNRH1 CDKL1 LYZL4 GABRP ALDH3A2 FAR2 CELF4 KCTD16 RIPOR2 ZBTB10 KIF16B VAV3 ZMAT3 INHBB SYT13 FBP2 TTC8 AGPAT4 ADCK2 TACR3 ACTL7B ADO OAS1 ORC5 ARID1B LRP1B CKB FUT8 ZNF429 CSTA TMEM179 ODF2L OLAH CNTNAP4 PDCD5 RAB18 DYSF TSPAN3 ZFPM2 HTR1F OTULINL ZDHHC23 SACS NEK11 TSPAN13 CHSY1 TYRP1 ATOX1 PXDN ROBO2 CMTM7 CHLSN GALR1 RTRAF ZSWIM5 TNFSF9 PRR16 SPATA31D1 NWD1 OPCML CCNH NEK1 MRGPRX2 ZNF814 RAD54L TBC1D26 OTOF EGFLAM NFU1 PHACTR1 BZW1 COG4 NXNL2 VIPR2 BARHL2 CLINT1 KCNA1 RIN2 GABARAPL1 BICC1 LRRC57 ANTXR2 GJA10 EIF3H CALML4 LRRC4C TECTB TLX1 COPS4 MS4A6A C16orf95 ST7 IGFBP7 MPDZ TFAP2C VAMP3 KAZN AGBL1 C8B FGFR2 ARSA ACTR3B ZFP37 BEND3 TIPE3 SCN5A LEPR LHFPL7 CABP1 SDHC GJB6 SP100 DCC SDK1 NUP35 HIBADH CBLN4 POM121C ADAM32 BBOX1 ACER2 CORO1B F2RL2 ABCA1 TMEM38B BMP2 CHMP6 PXK FPR1 CCR2 BEND7 HUNK AKAP13 UBTF GBP1 FAABTP STX8 COL8A1 UST CRYGB ACSS1 SC5D TP53BP2 XXYLT1 HEMK2 DMAC1 TUFT1 SMN1 THSD4 ANKRD36 FAM170A PRDM4 HDAC9 SNX24 SERPINB5 IER2 GNS KANSL3 ATP11B COQ2 AK8 ABTB3 STUM ABCB5 NMBR TLR10 CST7 LGR6 MUCL1 MRC2 RUMY4 ATXN7L3B LRFN5 SEC14L4 TACC2 DNAH12 EMX1 BTBD10 NPBWR2 TXNRD1 LIMS1 MSC KLHL25 SH3RF1 NFAM1 MMP13 DOCK8 IMPG1 SATB1 NRBF2 GDPD4 JMY ZNF536 FAM110B GRAMD1B CNTNAP3 HTT SNX25 RGS7 TLE3 FANCC BDNF RNF4 HYDIN RBM6 FBP1 TERB2 GPRC6A MUC16 CPS1 TPRA1 KIAA1217 INSC TMPRSS3 IL36R ASNS KCNH2 CDH10 LRRK2 NUDT12 FGD5 CTSC GALC MRPL13 EGLN3 SCN7A CCBE1 SEMA3C KHDC4 VKORC1L1 KLHDC7A TNIP2 PSTPIP1 SIAH3 KRT80 ZNF608 DNAH17 COL5A1 CALM1 IL4R USP25 F13A1 SOX1 PDE4D ETS1 LRRC7 TMEM108 SOWAHC GLRA1 SLC25A4 RASSF3 METTL4 BASP1 CENPC MTMR2 LGMN FAM193A SPDEF OSBPL1A LAT FAAP100 EML1 ADGRL2 RORA SLC60A1 TF SHISA9 ZNF701 ZNF141 PPIH VCPKMT ITGA11 CA10 ETS2 HDAC4 SOX4 EXO1 SPRED2 FOXL1 NME9 ZNF717 KCNK16 PGAP1 ZNF737 DHRS2 RXFP1 SCX CDH7 OTUD7A TPP2 SUSD5 GLT1D1 PDE3A VIT PCDH17 POT1 ATG4C SCN10A CYTH1 TXK SCUBE1 LCLAT1 LUZP1 CABIN1 CDCA7L GALNT9 FLRT2 CNTNAP5 IL37 GFPT1 FAM20A TBC1D1 MED27 ZNF622 MME RNASEH1 POU5F1B CDH9 NAA11 TLL1 CDH17 ETV1 GPR52 DOCK5 C8orf48 CCDC179 SPACA7 SYNPR ISX FBXL17 CPVL LIAT1 IRS1 C1orf87 LRP6 ANTXRL BOD1 RHOJ GNPTAB EDEM3 TLK1 CCNG2 LBX1 EIF5 AIPL1 ZHX2 ATP9A TMEM130 NEU4 CDCP2 TRMU KLHL2 NOCT MITF RASGEF1C FSTL5 KCNK12 CIDEA BCL11A RBBP8 LARP4B CDH6 HUS1B MAP2 LIG4 RAB3IP RASGRF2 DRAM1 TMPRSS15 FAM180A COL4A1 TXNRD3 RDH10 FBLN1 ERICH1 SLC8A1 ARHGEF7 ADGRL4 RTP4 FBN1 SLC6A1 ENGASE C6orf118 TXLNB CCSER1 ORC4 PRSS55 CHDH EPAS1 CEBPG RTN4RL1 DIRAS2 TARS2 VPREB1 ARMH4 GRIN2A PECR EVX1 TBXT PCP4 PCSK9 CATSPERB DOK6 RXRA

Column: srep28616-s2.xls-Overlap-Unnamed_20
Caption: Supplementary Information
Genes (131): ZMAT3 ZNF217 PRR16 LARP1 FAM178B ADAM32 RBFOX3 CPO SPATA32 WDR97 ETAA1 MAP3K13 ASB17 CNR1 QTGAL RASGRF2 SLC44A5 XPO1 SORBS2 VAV3 ZNF10 SIAH3 SPATA31D1 ZDHHC23 OTOS MED27 TIAM2 MMP20 KAZN SFMBT2 ARHGEF10 KREMEN2 PDZRN4 KMO JMY AKAP12 APBB1IP SLCO1B3 SCN1A CCDC66 DYSF MACROD2 CFAP97 CNTNAP4 MKI67 APBB2 PDHB WWOX CTIF CENPC CGGBP1 ZNF536 VCPKMT TBC1D1 PITPNC1 AGA TLL1 ETS2 KCNJ1 CDCA4 FAM53A ATP2B2 CDH20 MRPL13 DYNC1LI1 IRF8 LMBRD1 NEDD4 ABCA8 SDK1 TRIM29 TDRP OR51E1 RSPH6A CCNG2 SLC2A10 RABL3 CDYL GLT1D1 LHX6 ROR1 PXK IRAG2 MTRES1 SNX25 MTBP COL24A1 DLG1 BTBD2 TMTC2 SORCS1 BTF3 EXO1 RBBP8 PROX1 FAM76B SOX11 HEG1 GRAMD1B FBP2 ADGRL2 NSMCE3 MSC SCFD2 CDCA7L SCN10A SLIT1 VIPR2 DPF3 SPMIP3 PCDH7 RGS9 NAALADL2 P2RX2 UBE2U COL2A1 PCDH18 ZNF608 HHLA2 AHR OPCML EEF2KMT GRM7 ASAH2 INTS10 RFX8 ENC1 A2ML1 IMPDH1 C8B BRINP2

Column: srep28616-s2.xls-Overlap-Unnamed_21
Caption: Supplementary Information
Genes (146): TLL1 KAZN COL24A1 OR51E1 RSPH6A LHX6 CNR1 SOX11 ZMAT3 SCN10A RASGRF2 GLT1D1 ZNF536 IL21R DYSF SFMBT2 TACR3 XPO1 CDH20 NAALADL2 INTS10 JMY SPATA31D1 BTF3 IRF8 ZNF608 ASB17 SNX25 LARP1 FAM76B CPPED1 UBE2U DCC ENC1 RBFOX3 CCNG2 RFX8 ASAH2 P2RX2 CNTNAP4 ARHGEF10 MMP20 LMBRD1 COL2A1 ZDHHC23 CTIF CENPC IRX6 KCNJ1 ZNF141 MSC PCDH7 KMO ZNF217 MAP3K13 RABL3 EXO1 APBB2 PDCD5 FBP2 RBBP8 SPATA32 ADGRL2 PXK FAM53A GRAMD1B SDK1 IRAG2 VCPKMT RGS9 OPCML VIPR2 SCFD2 TMTC2 DYNC1LI1 DLG1 PRCD CDYL STXBP5 AKAP12 ETS2 MON1B CGGBP1 CDCA4 OTOS SLIT1 HOXB1 NSMCE3 AGA APBB1IP C8B PITPNC1 CDCA7L IMPDH1 CPO WDR97 TIAM2 SLC44A5 AHR PROX1 MKI67 WWOX KREMEN2 ABCA8 BRINP2 QTGAL ZNF10 TDRP SPATA31C1 TRIM29 SIAH3 VAV3 HEG1 GNA11 PDZRN4 MACROD2 ADAM32 PCDH18 NEDD4 ROR1 SORBS2 PDHB SORCS1 SPMIP3 TMEM132B MTBP RAB3C SLCO1B3 HHLA2 A2ML1 PRR16 BTBD2 SLC2A10 ETAA1 FAM178B SCN1A TBC1D1 ATP2B2 GRM7 CFAP97 MED27 MTRES1 MRPL13 CCDC66 DPF3 EEF2KMT
